Paper: PMC11961243
Gene lists read by software from the paper's tables and supplementary files (Rummagene). Names were converted to human gene symbols, whatever the organism studied; row order is not kept.

Column: PCHJ-14-244.nxml-TABLE_3-Unnamed_0; PCHJ-14-244.nxml-TABLE_7-Variables
Genes (8): F2 ATP5PF F10 F8 F3 F9 F5 F7
